Paper: PMC3151342
Gene lists read by software from the paper's tables and supplementary files (Rummagene). Names were converted to human gene symbols, whatever the organism studied; row order is not kept.

Column: v1.xml-Table_5-Name
Genes (16): EPAS1, RAB17, ABHD14B, FNTB, LARGE1, NR3C1, BORCS7, TBX20, HMGA2, DDA1, GRB10, CUBN, LARGE2, IL6, HAS2, CA12
